Gene lists read by software from the paper's tables and supplementary files (Rummagene). Names were converted to human gene symbols, whatever the organism studied; row order is not kept.

Genes (11): ALPK3, FTCD, NTRK1, TJP2, LTBP3, PLEC, EPX, CEP83, FGD1, LSS, TTN
Column: Table_1.XLSX-Sheet1-Gene
Caption: when <0.01 was used to exclude common mutations based on the 1000G_ALL database (http://www.internationalgenome.org/) (**Supplementary Table S1**)  The 11 corresponding SNPs. OMIM, Online Mendelian Inheritance in Man; ACMG, American College of Medical Genetics and Genomics  Click here for additional data file

Paper: PMC9329920
